Source: Rummagene, which extracts columns of genes from supplementary tables. Genes are given as human symbols even where the study used another organism, and not in the table's order.

Genes (6): MUC2, CAT, SOD1, GAPDH, OCLN, TJP1
Column: fvets-08-684818.nxml--Target_gene
Caption: samples were investigated. All oligonucleotide primer sequences used in this experiment are shown in **Table 2**  Quantitative real-time PCR oligonucleotide primer sequencesGAPDHJAM-2OCLNZO-1MUC-2HMOX-1SOD1CAT

Paper: PMC8213023
